Paper: PMC5529337
Source: Rummagene, which extracts columns of genes from supplementary tables. Genes are given as human symbols even where the study used another organism, and not in the table's order.

Column: fmicb-08-01275.nxml--Bovine_host_gene
Caption: plausible interaction with a number of genes in the host's immune response pathways (Table **2**)  Interactome model predicted protein–protein interactions (PPIs) between bovine host and B. melitensis pathogenJUNROCK2BADMAP2K3RAP1ANRASCBLRHOACRKLMKNK1IRF3FLNACRKNFKBIANFATC2MAPK8IP1RRAS2RAC3CCND1JUNDPIK3R2RASGRP3CBLBCASP4CASP3MAP4K1
Genes (26): JUND MAPK8IP1 MKNK1 CCND1 FLNA IRF3 RAC3 CASP3 RAP1A RRAS2 NRAS CASP4 CBLB BAD RHOA MAP2K3 ROCK2 NFKBIA CRK CRKL JUN PIK3R2 RASGRP3 NFATC2 CBL MAP4K1

Column: Table8.XLSX-Sheet1-Unnamed_4
Caption: response, we expanded our analysis on pathogen pathways (Table 1) and GO alterations (Tables S4–**S8**)  Comprehensive list of predicted host:pathogen tissue-associated B. melitensis:bovine protein–protein interactions (PPI). This list includes only those PPIs which were learned by either known protein domain binding or sequence similarity to known binding domains employing our Bayesian methods for PPI prediction  Click here for additional data file
Genes (157): PLA2G2A GADD45G PIK3R2 AKT2 RPS6KA3 DUSP4 TCF7L1 CRK MKNK2 PIK3C2B APC PPP3CC NFKB2 SRF IFNAR2 MAP3K2 MKNK1 SMAD4 CREBBP IL1R2 PIK3CB CASP4 CASP6 CD80 HSPA1A ELK4 GADD45A ARRB1 PPM1B IKBKE RASA1 MAPK8IP1 HSPA5 CCND3 TNF DAXX IL12B NR4A1 MAPK8IP3 MAP2K3 NTRK2 JUN BRAF CBLB NFATC2 MYC RHOA DCTD RAP1A PIK3CA CCND2 GNG12 MAP2K4 MAP3K4 IL1A MAP4K1 PIK3R4 PTK2 MAPKAPK3 CASP9 CASP3 NLK MAPKAPK5 MAPK13 PPP5C FLII STK3 PPP3R1 RRAS2 PRKCA TNFRSF1A CDC42 CASP7 RPS6KB2 MAP3K1 RASGRP3 MAP2K1 SMAD2 HSPA8 PPP2CA MAP3K14 MAPK14 MAP4K4 PRKCG RPS6KA5 TRAF2 ATF2 RAC3 MAP3K5 FOS MEF2C BAD FGFR3 SOS1 PAK1 CD86 FGFR4 ELK1 TGFBR2 PPM1A MAPK3 CHUK TOLLIP DUSP1 TGFB1 IL1B MAPK7 MAP3K12 PIK3R1 MAPK6 NFKB1 CCND1 RAC1 FLNA ATF4 IKBKG AKT1 JUND RAC2 MAP2K2 TGFBR1 CXCL10 HSPB2 MAP3K3 CXCL9 LY96 PLA2G4A TRAF6 PIK3R3 PXN IKBKB PAK6 RPS6KB1 NRAS SRP14 CBL DDIT3 PAK2 MAPK10 CRKL GRB2 MAPK1 MAPK12 MAP3K8 PPP3CA PLA2G1B CBLC CXCL11 LEF1 RAP1B STAT5B MAP2K5 AKT3 MAP2K6 EP300 GADD45B NFKBIA
